Paper: PMC10640573
Gene lists read by software from the paper's tables and supplementary files (Rummagene). Names were converted to human gene symbols, whatever the organism studied; row order is not kept.

Column: 41598_2023_47065_MOESM5_ESM.txt--Table_S4_Degree_of_each_LAMRs_in_PPI_network
Caption: cytoscape software (Fig. 2D). The specific information for each LAMRs degree is in Table **S4**  Supplementary Table S4
Genes (21): LDHAL6B, SLC16A1, SLC25A12, MYC, SLC5A12, HAGH, TIGAR, HIF1A, EMB, SLC16A3, LDHD, SLC16A8, LDHA, PARK7, SLC5A8, PER2, LDHB, LDHC, LDHAL6A, TP53, PFKFB2

Column: 41598_2023_47065_MOESM2_ESM.txt--Table_S1_Summary_of_25_LAMRs
Caption: Figure **S1**  Supplementary Table S1
Genes (24): TP53, LDHD, PNKD, LDHB, TIGAR, SLC16A1, SLC16A3, PARK7, LDHAL6A, MYC, PER2, LDHC, SLC25A12, SLC5A8, SLC16A7, LDHAL6B, PFKFB2, LDHA, SLC16A8, EMB, HIF1A, HAGH, ACTN3, SLC5A12

Column: 41598_2023_47065_MOESM6_ESM.txt--Table_S5_335_DEGs_between_LAMR_clusterA_and_cluster_B_logFC_1_5
Caption: 335 DEGs were screened between two clusters using “limma” differential analysis (Fig. S2) (Table **S5**)  Supplementary Table S5
Genes (335): AGXT, AKR7A3, BGN, MACROH2A2, DBN1, AEBP1, HKDC1, COL5A1, CTSC, SLC38A1, NCK2, SFRP5, MSC, GPR183, ITGB4, ELF4, SOCS3, NCF2, F12, ENO2, NEURL3, PKM, TREM2, HLA-DQA1, HIF1A, DAO, UGT2B10, CYP4A22, PLTP, CMTM3, GLYATL1, CYP4F2, COL1A2, FSCN1, ALOX5AP, NFE2L3, TM4SF1, FMNL2, TMSB10, CREB3L1, COL1A1, MAPK13, CXCL1, PCSK1N, CLDN4, GLYAT, SOD3, SPINT2, HJV, CYP2A6, ETV4, PLG, ADGRE5, TMC6, CYBB, FBLN1, SOX9, SLC1A5, HSD17B13, ARL4C, ALDOB, CFHR4, SLC7A1, NCEH1, ICAM1, IGSF23, CPN2, APOC3, PFKFB3, TTYH3, SLC16A3, WNK2, IL2RG, S100A11, ACSM2B, F13B, SULF1, SERPINE2, SEL1L3, SLC6A8, ABCB4, RGS1, DDR1, SLC75A1, MARCKSL1, PHLDA2, GAL3ST1, SELENOM, IL4I1, BACE2, ADAM9, LYPD1, EPS8L3, MMP14, PCK2, LYZ, APOA5, RDH16, PTGDS, CYP7A1, MFAP2, CYP1A2, S100A6, TPM4, CYP2A7, ITPR3, LIF, C6, TSPAN15, LDOC1, BICC1, GYS2, UBE2C, FNDC5, PRAME, OSMR, CPS1, RBP5, KRT23, FKBP10, S100A9, COL6A2, EGLN3, JAG1, S100P, IER3, MOGAT2, GSTA1, DCDC2, ARG1, DKK1, FXYD2, LGALS3BP, FDCSP, ITGA3, ADH1C, NT5DC2, POSTN, SMOX, TEAD2, SOX4, C12orf75, LECT2, G6PC1, APOA1, CD24, MMP12, BHMT, HAO1, APOA2, CDHR5, SPINK1, ABCC1, HAO2, HPD, TMEM51, THBS1, GGT1, MRC2, HPR, HMGCS2, TNFRSF21, UGT2B7, SLC10A1, APOH, PCK1, AFP, QSOX1, PON1, SERPINC1, ACSM2A, ELOVL7, COL6A3, AFM, ITIH1, MMP7, TCEAL9, TTR, NR1I3, PTK7, KRT19, PFKP, UCHL1, DEPDC1B, ADH1B, GEM, ETNPPL, SLC34A2, PEG10, S100A14, TAT, SPINT1, HRG, GSTP1, HLA-DQA2, CYP4A11, CXCL5, AQP9, HSD17B6, SPHK1, NTS, HLA-DQB2, ALOX5, RAB34, PLAUR, G6PD, TTC36, PRAP1, RBP4, MMP2, F9, CYP3A4, SULF2, MMP11, PLPP2, SRC, MMP9, SLC6A6, AZGP1, CXCL6, HSD11B1, TIMP2, SPP2, PYCR1, OLFML3, CYP17A1, UGT2B15, ANXA13, MARCKS, HOMER3, B3GNT3, IMPDH1, PNMA1, TGFB1, SNAP25, HPX, KCTD17, GPNMB, THBS2, NRSN2, COTL1, PFKFB1, CYP2C9, DCXR, CES2, ANG, PIPOX, CTNND2, FETUB, ACSM5, AHSG, THRSP, SLC27A5, CDO1, FLNA, C8A, HP, CCL16, CYP8B1, TESC, SPP1, PAPLN, CD53, LAPTM4B, ADH4, YBX3, OR2I1, COL3A1, SULT2A1, TOP2A, APOC1, PITX1, CCL20, LAMB1, RTP3, ISLR, PMEPA1, FMOD, LOXL4, DSG2, SLC51A, FBLIM1, AGR2, VCAN, CERCAM, HSPB8, LUM, MISP, JCHAIN, RAC2, COL9A2, UPB1, KNG1, LTB, ITIH5, EPCAM, SDS, SINHCAF, PLEKHB1, CYP2D6, HTRA3, CAPG, GSTA2, ASPDH, RGS2, TMEM132A, CYBA, SEC14L2, APOF, TRNP1, PLBD1, GNMT, SCRN1, ALDH1L1, CFHR5, ADH1A, MYBL2, ISYNA1, TMED3, CFHR3, LHFPL2, PTGES, MASP2, OTC, CHST11, CYP2C8, SLC22A1, TIMP1, CTHRC1, CXCL8, VTCN1, CXCR4, CA9, LPAR2, TOR4A

Column: 41598_2023_47065_MOESM8_ESM.txt--Table_S7_The_prognostic_values_of_194_DEGs_in_LIHC_patients
Caption: subtype-associated prognosis of LAMRs to further select the optimum prognostic risk related factors (Table **S7**)  Supplementary Table S7
Genes (194): CXCL8, DBN1, TREM2, KCTD17, MMP9, IGSF23, SLC7A1, CFHR3, CXCL1, ETNPPL, PON1, S100A9, CFHR4, PLPP2, EPS8L3, PTGES, ADH1B, MARCKSL1, CD24, HSPB8, NT5DC2, HPX, ICAM1, NFE2L3, CPN2, ANG, SLC6A8, HPR, RDH16, ELF4, LAPTM4B, PLTP, ADH1C, VCAN, AZGP1, EGLN3, ENO2, DAO, UCHL1, FKBP10, HOMER3, SPP1, HAO1, SOX9, AGXT, ADH1A, MSC, SERPINE2, TMSB10, PITX1, CAPG, RBP4, MMP12, CMTM3, ITGA3, CTHRC1, CYP2C8, C8A, HJV, CYP3A4, S100A6, TOP2A, ADH4, SLC75A1, HRG, CCL20, FMNL2, TTR, ETV4, ACSM2A, TRNP1, AQP9, GLYATL1, MASP2, TNFRSF21, FSCN1, ABCC1, SINHCAF, PKM, SLC1A5, C12orf75, CYP8B1, IMPDH1, HSD17B6, GYS2, TCEAL9, IER3, PIPOX, GNMT, ITPR3, HPD, APOC1, PNMA1, CYP4A11, MYBL2, ALDOB, SLC22A1, HIF1A, BICC1, PRAME, SLC16A3, SOX4, UBE2C, NEURL3, DSG2, UPB1, HMGCS2, TGFB1, CTSC, KNG1, TOR4A, TAT, SPP2, PFKFB3, PLBD1, BACE2, SMOX, MARCKS, IL4I1, SERPINC1, LHFPL2, TPM4, SRC, SLC10A1, UGT2B15, ADGRE5, SEC14L2, LAMB1, GLYAT, PTK7, SCRN1, TMEM51, NCF2, TSPAN15, AKR7A3, CLDN4, TTC36, CXCL5, SLC27A5, S100P, HKDC1, NCK2, HTRA3, MOGAT2, SLC6A6, ADAM9, LECT2, PLG, SLC38A1, G6PC1, NCEH1, CYP2C9, PCK1, AFM, SULT2A1, S100A11, RTP3, CHST11, CA9, F13B, SLC51A, TTYH3, F9, HSD17B13, PYCR1, CYP7A1, OSMR, SPINK1, RGS2, APOC3, PFKP, MFAP2, CPS1, APOF, MMP14, F12, CFHR5, ITIH1, MMP7, TEAD2, LIF, TMEM132A, NRSN2, C6, DEPDC1B, PLAUR, CREB3L1, BHMT, APOA1, AGR2, CDO1, G6PD, SPHK1, PHLDA2
